Paper: PMC12565686
Source: Rummagene, which extracts columns of genes from supplementary tables. Genes are given as human symbols even where the study used another organism, and not in the table's order.

Column: jpm-15-00497.nxml-Table_3-Unnamed_0
Genes (6): B3GALT1 IKZF2 MUC1 PRKD1 YWHAH ZKSCAN4
